Gene lists read by software from the paper's tables and supplementary files (Rummagene). Names were converted to human gene symbols, whatever the organism studied; row order is not kept.

Genes (15): FBXW7 TP53 AKT1 HRAS FAT1 NOTCH1 CDKN2A PIK3CA KMT2D KMT2C NSD1 CASP8 KMT2B AJUBA PTEN
Column: main.nxml-Table_2-Unnamed_0; mmc1.docx-4-GENE; mmc1.docx-10-Unnamed_0

Paper: PMC11647078
